Gene lists read by software from the paper's tables and supplementary files (Rummagene). Names were converted to human gene symbols, whatever the organism studied; row order is not kept.

Genes (38): ADAR AKT1 AXIN2 CD44 CDC42 CHD1L CHUK EGF EGFR EGR1 FOXC2 FUS GLI1 GSK3B HEY1 HGF HIF1A IGF1 IGF1R ILK MAP2K7 PAK1 PDGFRB PEBP1 SHH SLC39A6 SMO SMPX SNAI1 SNAI2 SOAT1 SRC SUFU TGFB1 TWIST1 ZEB1 ZEB2 ZHX2
Column: npjsba201514-s2.xls-SinglePerturAttrs-Node_Attractor
Caption: TGFβ-driven unperturbed network and as the original unperturbed network (see Supplementary Table 2 and **Supplementary File 1**)  Click here for additional data file

Paper: PMC5516807
